Paper: PMC6700064
Gene lists read by software from the paper's tables and supplementary files (Rummagene). Names were converted to human gene symbols, whatever the organism studied; row order is not kept.

Column: 41419_2019_1858_MOESM1_ESM.docx-0-Description
Caption: cells, with 1435 (11.66%) DEGs out of 12309 detectable genes (Fig. 1a and Fig. **S1**)  Supplementary materials
Genes (32): AHSG, AIFM1, AIMP2, ARCN1, ATIC, ATXN10, BAG6, BZW1, CDK13, COPA, COPB1, CPSF7, DDX20, DOCK4, EMD, ESYT1, FAF2, FRYL, G3BP1, GRWD1, IPO7, IPO9, KIF2A, MCM7, NSF, SMC4, STRAP, USP9Y, VAPA, VDAC2, XPO1, ZFPL1
